Paper: PMC5886200
Gene lists read by software from the paper's tables and supplementary files (Rummagene). Names were converted to human gene symbols, whatever the organism studied; row order is not kept.

Column: sup-info-ddx429.docx-2-Locus
Caption: A full list of consortium members is included in the **Supplementary Material**  Click here for additional data file
Genes (9): ACTL9, CYP3A7, EBF1, GCK, HMGA2, KCNAB1, L3MBTL3, SH2B3, TCF7L2

Column: sup-info-ddx429.docx-7-Locus; sup-tables-ddx429.xlsx-Supplementary_Table_10-Look-ups_of_10_birth_weight-associated_SNPs_in_available_GWAS_data_for_other_traits
Caption: A full list of consortium members is included in the **Supplementary Material**  Click here for additional data file
Genes (10): ACTL9, CYP3A7, EBF1, GCK, HMGA2, KCNAB1, L3MBTL3, MTNR1B, SH2B3, TCF7L2

Column: sup-info-ddx429.docx-9-NEAREST_GENE
Caption: A full list of consortium members is included in the **Supplementary Material**  Click here for additional data file
Genes (17): ANKS6, CMTM7, EPB41L3, FOXO1, GCK, GRAMD2B, GRAMD4, INHBB, KERA, LMO1, MTNR1B, MYCL, NEDD1, PLEKHM2, POLR1A, RAD51AP1, TBX3

Column: ddx429.nxml--Locus
Caption: were associated with offspring birth weight at P < 5 × 10−8 (Fig. 2, **Table 1**)  Ten maternal genetic loci associated with offspring birth weight (P < 5 × 10−8) in a European ancestry meta-analysis of up to 86 577 womenEffect/OtherMTNR1BHMGA2SH2B3KCNAB1aKCNAB1bL3MBTL3GCKEBF1aEBF1bTCF7L2ACTL9CYP3A7a
Genes (7): ACTL9, GCK, HMGA2, L3MBTL3, MTNR1B, SH2B3, TCF7L2
